Paper: PMC9800263 (part 4 of 5)
Gene lists read by software from the paper's tables and supplementary files (Rummagene). Names were converted to human gene symbols, whatever the organism studied; row order is not kept.

Column: mmc2.xlsx-Down_in_Lipo_SFM_vs_Electro_SCM-Gene_Name
Genes (1646): A4GALT, ABCB11, ABCB8, ABCC4, ABHD17C, ABHD5, ABLIM1, ABTB3, ACOT11, ACOT4, ACOXL, ACTG1, ACTG2, ACTL10, ACVR2B, ADA, ADAM12, ADAM21, ADAMTS14, ADAMTS6, ADAP2, ADAT3, ADCK2, ADCY1, ADCY9, ADD2, ADGRA3, ADGRE2, ADGRF4, ADGRG2, ADH1C, ADM, ADRA2C, ADTRP, AFAP1L2, AGAP4, AGPAT2, AGPAT5, AHCY, AIF1L, AJUBA, AK6, AKR1B1, AKR1C1, AKR1C2, ALDH1A3, ALG10, ALG10B, ALG14, ALG3, ALG6, ALG8, ALKBH2, ALOXE3, ALPK3, ALPP, ALS2CL, AMBN, AMH, AMIGO2, AMOTL1, AMTN, ANKRD1, ANKRD13C, ANKRD22, ANKRD36C, ANKRD42, ANKRD50, ANKS6, ANO1, ANTKMT, ANXA3, AOC2, AP1M2, AQP3, AR, ARC, ARHGAP10, ARHGAP22, ARHGAP8, ARHGDIB, ARHGEF10L, ARHGEF16, ARL4A, ARL4C, ARL4D, ARMC6, ARNT2, ARRDC4, ARSI, ARSL, ARTN, ASCL2, ASDURF, ASF1B, ASL, ASPHD2, ASPNAT, ASS1, ATAD2, ATAD3B, ATF3, ATG101, ATG4C, ATP13A2, ATP13A5, ATP1A3, ATP1B1, ATP2C2, ATP5F1B, ATP5F1D, ATP5PB, ATP6V0B, ATP6V1E2, ATPSCKMT, AURKB, AVEN, AVPI1, AXL, B3GALT6, B3GNT3, B3GNT4, B4GALNT4, B4GALT1, BAIAP2L1, BAIAP2L2, BARX2, BCL11A, BCL2, BCL2L10, BCL2L12, BCS1L, BDNF, BEGAIN, BEND3, BEX2, BICDL2, BIK, BLCAP, BLOC1S5, BMI1, BMP2, BMP4, BMP5, BNC1, BNIP5, BOLA2, BOP1, BRI3BP, BSCL2, BSPRY, BTG2, BTG4, BTNL9, BYSL, C11orf96, C11orf98, C17orf107, C17orf113, C18orf63, C1QBP, C1orf116, C21orf140, C2CD4D, C2orf72, C6orf132, C6orf52, C6orf58, C9orf40, CA9, CACNG4, CAD, CALB1, CALM2, CAMK1G, CAMK2N1, CAMSAP3, CARD10, CARS2, CASD1, CATSPER1, CATSPERZ, CAV1, CAV2, CBARP, CBLC, CBS, CBX2, CCBE1, CCDC68, CCDC85C, CCIN, CCL20, CCNE1, CCNQ, CCR10, CCR4, CD101, CD177, CD24, CD6, CD70, CD79A, CDC20, CDC25A, CDC42BPG, CDC42EP1, CDC42EP5, CDC45, CDC50B, CDCA5, CDCA7, CDCA8, CDH1, CDH2, CDH24, CDH3, CDH7, CDK1, CDK5R2, CDK6, CDKN1C, CDON, CDS1, CDT1, CEACAM5, CEACAM6, CEBPA, CEBPB, CENPM, CEPT1, CERK, CFAP141, CFAP54, CFD, CGB8, CGN, CH25H, CHAC2, CHD7, CHI3L2, CHORDC1, CHST11, CHST15, CHST3, CIART, CIC, CIDEC, CISH, CITED4, CKB, CKMT1A, CKMT1B, CLCN4, CLDN11, CLDN4, CLDN7, CLDN8, CLN6, CLOCK, CLPP, CMTM4, CMTM8, CNIH1, CNN2, CNTF, CNTNAP2, COBL, COL11A2, COL15A1, COL6A3, COMMD3, CORO1A, CORO2B, CORO7, COTL1, COX15, COXFA4L3, CPA4, CPAMD8, CPEB1, CPTP, CRB3, CRLS1, CRYBA2, CRYBB2, CRYBG2, CSF2, CSGALNACT1, CSKMT, CSRNP1, CSRP1, CST6, CTAGE8, CTDSPL, CTH, CTPS1, CTSC, CTU1, CTU2, CWH43, CXCL1, CXCL2, CXCL3, CXCL5, CXCL8, CXCR3, CXCR4, CXXC5, CYB561A3, CYB5R2, CYB5R5, CYC1, CYCS, CYP1A1, CYP1B1, CYP24A1, CYP26B1, CYP27B1, CYP2E1, CYP2S1, CYP7B1, CYTH4, DAB1, DAGLA, DAGLB, DAPK3, DAPP1, DAW1, DBP, DCLRE1B, DCPH1, DCTPP1, DCUN1D5, DDAH1, DDN, DDR1, DDX56, DENND1C, DENND2D, DESI2, DEXI, DGAT2, DHDH, DHRS9, DIO2, DIO3, DKK1, DKK3, DLL1, DLL3, DLL4, DLX1, DLX2, DLX3, DMBT1, DMKN, DNAAF3, DNAH17, DNAH3, DNAJA4, DNAJC5, DNM3, DOHH, DOK1, DOK7, DONSON, DPAGT1, DPH1, DPH2, DPY19L2, DSCC1, DSE, DSEL, DTNB, DTX4, DUSP1, DUSP10, DUSP14, DUSP15, DUSP2, DUSP4, DUSP7, DUSP8, DUSP9, DUT, DVL1, DYSF, E2F1, E2F2, EBPL, EDN2, EDNRA, EEF1A2, EEF1AKMT4, EEF1D, EFEMP1, EFNA1, EFNA4, EFNB2, EGFL6, EGFL7, EGFR, EGLN3, EGR1, EGR4, EHF, EIF3K, EIF6, ELF4, ELFN1, ELFN2, ELL2, ELMO3, ELOVL2, ELP5, EMC6, EMD, EN2, ENAM, ENC1, ENO3, ENOX1, ENPP5, ENTPD2, ENTPD3, ENTPD8, ENTR1, EPAS1, EPB41L4B, EPCAM, EPHA1, EPHB2, EPHX4, EPN3, EPPK1, EPS8L1, ERCC6, ERFE, ERI3, ERICH2, ERVMER34-1, ESPN, ESR1, ESRP1, ESRP2, ESRRA, ETS1, EVA1A, EVA1C, EVX1, EXO1, EXOSC5, F12, F3, FA2H, FAH, FAM107B, FAM110B, FAM111B, FAM131C, FAM156B, FAM167A, FAM168B, FAM171A2, FAM174B, FAM187A, FAM20C, FAM216A, FAM25A, FAM81A, FAM86B1, FAM89A, FANCE, FANCG, FARP1, FASTKD4, FAU, FBL, FBLN2, FBRSL1, FBXL16, FBXO4, FCMR, FDCSP, FER1L6, FERMT1, FGF19, FGF7, FGFR3, FHIP1A, FHL2, FIBCD1, FIRRM, FITM2, FKBP4, FLNA, FLNC, FLRT2, FLVCR2, FMNL1, FNDC10, FOS, FOSB, FOXD1, FOXD2, FOXD4L5, FOXD4L6, FOXO6, FRAS1, FRAT2, FRMD4A, FRMD6, FRMD7, FRMPD4, FSD2, FSTL3, FSTL4, FTCDNL1, FURIN, FUT3, FXYD3, FZD8, FZD9, G0S2, GABRB3, GAD1, GADD45G, GAL, GALK1, GALNT12, GALNT14, GALR2, GAREM2, GAS2L1, GAS6, GASK1A, GASK1B, GATA2, GATA3, GATA6, GBA3, GCNA, GDPD5, GEM, GEMIN4, GEMIN7, GIMAP6, GINS2, GINS3, GJB2, GJB3, GJB5, GKN2, GLB1L2, GLI2, GLP2R, GLRB, GLRX2, GLS2, GLYATL3, GNB1L, GOLGA6L4, GOLGA7B, GOLGA8H, GOLGA8K, GOLGA8N, GOLGA8R, GP1BB, GPAM, GPAT3, GPC6, GPN2, GPR157, GPR160, GPR27, GPR63, GPR68, GPR87, GPRC5A, GPRIN2, GPX1, GPX2, GRB14, GRB7, GREB1L, GRHL2, GRHL3, GRM8, GRTP1, GSTO2, GSTT2B, GTF2H2, GTF2IRD2, GUCY1A1, GVQW3, H3-3A, H3-5, H3-7, HACD1, HAS2, HBEGF, HCN2, HDGF, HEBP1, HEPHL1, HERC4, HES5, HES7, HIC1, HIKESHI, HIP1, HKDC1, HLF, HLX, HMBS, HMCN2, HMOX1, HNRNPA0, HNRNPAB, HNRNPH2, HNRNPUL2, HOMER2, HOOK1, HOXA5, HOXA7, HOXB9, HOXC10, HOXC13, HOXC5, HOXC8, HR, HS2ST1, HS3ST1, HS3ST3A1, HSD11B2, HSD17B8, HSFX4, HSPA12A, HSPA14, HSPB8, HSPBAP1, HSPBP1, HTD2, HTR1D, HTR6, HTRA2, HTRA3, HYPK, ICA1, ICAM5, ID1, ID3, ID4, IDH3A, IER3, IER5, IER5L, IFFO2, IFRD1, IFRD2, IFT56, IGDCC4, IGF1R, IGF2, IGFBP2, IGFL1, IGSF3, IGSF9, IL11, IL13RA2, IL1A, IL1R1, IL1R2, IL1RN, IL23A, IL24, IL36RN, IL6, ILDR1, IMPA2, IMPDH1, IMPDH2, INAFM2, INKA2, INO80B, INPP4B, INPP5A, INSYN2B, INTS5, IPO5, IRF2BP2, IRF5, IRF6, IRS1, IRS2, ITGAM, ITGAV, ITGB2, ITGB3, ITGB6, ITGB7, ITPK1, ITPKB, IVNS1ABP, JAG2, JMJD7, JPH1, JPT1, JUP, KALRN, KAZN, KBTBD11, KCNC4, KCNF1, KCNG1, KCNG3, KCNH2, KCNJ12, KCNJ15, KCNK1, KCNK13, KCNK5, KCNN1, KCNQ1, KCNS3, KDF1, KICS2, KIF21B, KIF26A, KISS1R, KLC3, KLF11, KLF13, KLF15, KLF7, KLHL35, KLK5, KLK6, KLRC2, KLRC3, KLRG2, KNDC1, KPNA7, KREMEN2, KRT16, KRT17, KRT34, KRT4, KRT6A, KRT7, KRT80, KRT81, KRTAP1-5, KRTAP2-1, KRTAP2-3, KRTAP5-2, KRTCAP2, L1CAM, LAD1, LAGE3, LAMB3, LAMB4, LAMC2, LAMC3, LARGE2, LCK, LCN2, LCP1, LDB2, LDLRAD4, LDLRAP1, LEF1, LFNG, LGR6, LHX2, LHX6, LINGO1, LLGL2, LMCD1, LNX1, LNX2, LOC102724594, LPA, LPAR2, LPAR5, LPCAT2, LPGAT1, LPXN, LRFN1, LRP4, LRR1, LRRC26, LRRC58, LRRC61, LRRC70, LRRC8C, LRRC8D, LRRN2, LRWD1, LSP1, LSR, LST1, LTB, LTBP2, LXN, LY6K, LYL1, LYPD6, LYPD6B, LYPLA2, MACC1, MAEA, MAGOHB, MAL, MALSU1, MAP3K20, MAP6, MAP7, MAPK13, MAPK8IP2, MAPKAPK2, MARCHF3, MARCHF4, MARS2, MATK, MB, MBNL3, MBOAT1, MC5R, MCF2L, MCIDAS, MCM2, MCM4, MCM5, MCM6, MCOLN3, MCRIP2, MDFI, MED27, MEIS3, MEMO1, MEP1A, MESP1, MEST, METRNL, METTL25B, MEX3D, MFAP3L, MFSD2A, MFSD2B, MGAT5B, MICAL2, MIEF2, MIMS1, MISP, MITF, MLF1, MLXIPL, MMD, MMP10, MMP15, MMP24OS, MMP28, MMP8, MMP9, MNX1, MON1A, MOXD1, MPP2, MPP3, MPZL1, MPZL2, MPZL3, MRM1, MROH6, MRPL12, MRPS12, MS4A4E, MSX2, MTCH2, MTFP1, MTSS1, MUC16, MUC3A, MUC5AC, MXRA8, MYBL1, MYCL, MYCT1, MYH14, MYO5B, MYORG, MYPN, MYT1, NAA10, NAA38, NAALAD2, NACC2, NAGS, NAT2, NAV1, NBL1, NBPF12, NBPF19, NBPF20, NBPF26, NCLN, NCS1, NDC1, NDFIP2, NDUFAF5, NDUFS7, NECAB1, NECTIN4, NETO2, NEURL1B, NEURL3, NFATC1, NFATC4, NFIA, NGF, NHSL1, NICOL1, NID2, NIPAL3, NKD2, NKX2-8, NLE1, NLRP10, NLRP11, NLRP4, NMU, NNMT, NOB1, NOC2L, NOC4L, NOCT, NOD2, NOL6, NOTCH3, NOTUM, NOX5, NPIPA8, NPIPB11, NPIPB12, NPIPB15, NPIPB2, NPIPB4, NPIPB9, NPM2, NPM3, NPNT, NPR3, NPW, NR1D1, NR1H4, NR2C2AP, NR2F6, NR4A3, NR5A2, NRP2, NRTN, NSMF, NT5DC2, NUAK1, NUBP2, NUDT4, NUDT8, NUP205, NUP37, NUTM2B, NUTM2E, NXF3, NXPH4, NYNRIN, OCLN, OIP5, OLFM1, OLFM2, ONECUT2, ONECUT3, OR14A2, OR14K1, OR2A1, OR2A14, OR2A4, OR2W3, OR6F1, OR7E24, ORAI1, ORC5, OSGIN2, OTOP2, OTUB2, OTUD1, OTUD7A, OVGP1, OVOL1, OVOL2, OXCT1, OXNAD1, P2RX5, P3H2, P4HA3, PABPC4, PADI1, PADI2, PAG1, PALLD, PANO1, PAQR3, PAQR4, PAQR5, PARP15, PBX4, PCDH1, PCDH12, PCDH19, PCED1B, PCID2, PCK2, PDCD2L, PDE1C, PDE4B, PDE5A, PDGFC, PDK3, PDLIM2, PDXK, PDZD4, PDZRN3, PER1, PERP, PF4, PFKFB2, PGAP6, PGF, PGLYRP2, PI3, PICALM, PID1, PIDD1, PIGBOS1, PIK3AP1, PIM1, PIM3, PITHD1, PITPNM3, PITX1, PKHD1L1, PKIA, PKMYT1, PKP3, PLA2G12A, PLA2G4D, PLA2G4F, PLAC1, PLEK2, PLEKHD1, PLEKHG3, PLEKHG6, PLK3, PLOD2, PLPP3, PLPP4, PLPPR5, PLSCR3, PLXNA4, PMEPA1, PMS2, PMVK, PNPLA4, POLD2, POLE2, POLM, POLR1E, POLR1H, POLR3K, POLRMT, POP7, PORCN, POU2F3, PPARD, PPARGC1B, PPEF1, PPFIBP2, PPIF, PPP1R14C, PPP2R2C, PRDM1, PRELID3A, PRELID3B, PRH1, PRIM1, PRKAR2A, PRKDC, PRMT3, PROC, PRODH, PROM2, PROSER2, PRPF19, PRPF8, PRPS2, PRR15L, PRR5, PRR5L, PRR7, PRRG2, PRRT4, PRSS2, PRSS22, PRSS8, PRTFDC1, PSD4, PSG4, PSG8, PTDSS1, PTGES, PTGFRN, PTGS1, PTP4A3, PTPRB, PTPRF, PTPRG, PTPRR, PTPRU, PUS1, PUSL1, PVRIG, PWP2, PWWP3A, RAB11FIP1, RAB11FIP4, RAB17, RAB25, RAB31, RAB33A, RAB3B, RAB5IF, RAB6B, RABEPK, RACGAP1, RACK1, RAD51, RAE1, RAI2, RAP1GAP, RAP1GAP2, RARRES1, RASA4, RASA4B, RASAL1, RASD2, RASEF, RASL10B, RASL11B, RASSF6, RASSF7, RBBP8NL, RBM14, RBM24, RBM47, RCBTB1, RCC1, RCL1, RCSD1, RDH16, REEP4, RELN, RELT, RFC3, RFLNB, RFPL4A, RFTN1, RGMA, RGS14, RGS16, RGS20, RGS7, RGS7BP, RHAG, RHCG, RHOB, RHOBTB3, RHOD, RHOV, RIMS3, RIOX1, RIPK4, RLIG1, RNASE7, RNASEH2B, RNF223, RNPEP, ROS1, RPL13, RPL13A, RPL18, RPL18A, RPL3L, RPLP0, RPLP1, RPP25, RPP40, RPS16, RPS17, RPS2, RPS5, RPS6KA4, RPUSD1, RRAD, RRAGD, RRM2, RRP1B, RRP9, RRS1, RSPH10B, RTEL1, RTKN2, RTN4RL1, RTN4RL2, RUMY2, RUMY3, RUNX1T1, RUNX3, RUSC2, S100A14, S100A2, S100A9, S100P, S1PR1, SAC3D1, SACK1A, SACK1F, SACK1H, SACS, SAMD1, SAMD13, SAPCD2, SCARF2, SCEL, SCG2, SCG5, SCHIP1, SCLY, SCNN1D, SCX, SDC1, SDC4, SDCBP2, SDHD, SELE, SEMA3E, SEMA4A, SEMA6B, SEPTIN3, SERINC2, SERPINA1, SERPINB2, SERPINB3, SERPINB4, SERPINB5, SERPINB7, SERTAD4, SETBP1, SETD7, SFXN4, SGPP2, SH2D2A, SH2D3A, SH2D4A, SH3GL2, SH3GL3, SH3RF1, SH3YL1, SHANK2, SHANK3, SHH, SHISA2, SHISA5, SHISAL1, SHROOM2, SIGLEC6, SIVA1, SIX2, SKA3, SKIL, SLAMF9, SLC10A3, SLC10A5, SLC16A14, SLC16A2, SLC16A6, SLC16A7, SLC19A2, SLC1A5, SLC22A1, SLC22A15, SLC22A3, SLC22A5, SLC23A2, SLC25A10, SLC25A19, SLC25A39, SLC25A5, SLC26A2, SLC27A2, SLC28A1, SLC29A1, SLC29A3, SLC2A1, SLC31A2, SLC35F3, SLC37A2, SLC38A9, SLC39A10, SLC39A4, SLC39A8, SLC3A2, SLC43A1, SLC43A3, SLC44A3, SLC5A6, SLC66A2, SLC6A11, SLC6A7, SLC6A8, SLC7A1, SLC7A5, SLC8B1, SLC9A2, SLC9A3, SLCO3A1, SLPI, SLX9, SMAD7, SMCO4, SMIM13, SMIM24, SMPD2, SNAI1, SNAI2, SNAPC1, SNCB, SNRNP40, SNU13, SNX10, SORBS2, SORCS2, SOWAHA, SOWAHB, SOX18, SOX21, SOX8, SP5, SPATA2L, SPDYE11, SPDYE17, SPHK1, SPINK6, SPINT1, SPNS1, SPOCD1, SPTB, SRM, SRMS, SRRM3, ST14, ST6GALNAC4, ST6GALNAC5, ST8SIA6, STAC, STAG3, STARD10, STEAP4, STK17B, STK26, STK32A, STK32C, STON2, STRA6, STXBP6, STYK1, STYXL1, SULT2B1, SUMF1, SUSD4, SYK, SYN2, SYNE1, SYNPO, SYT12, SYT7, SYTL1, TACSTD2, TAF5, TAGLN, TARBP2, TAS2R5, TAX1BP3, TBC1D2, TBC1D2B, TBC1D30, TBC1D3L, TBL1XR1, TBL3, TC2N, TCF15, TDRD9, TDRP, TEAD4, TEK, TEKT4, TENT5B, TERT, TESC, TESMIN, TFAP2A, TFB2M, TFCP2L1, TFF1, TFF2, TFF3, TFR2, TGFA, TGFB2, TGFBI, TGFBR1, TGFBR3, TGM2, TGM4, TH, THAP11, THBD, THBS1, THOC3, THOC6, THRB, TIGD2, TIMM17A, TIMM21, TIMM23B, TIMM50, TIMM8A, TINAGL1, TJP3, TKTL1, TLCD3A, TLE2, TLN2, TLX2, TM6SF1, TMC4, TMC6, TMC8, TMED8, TMEM102, TMEM117, TMEM121, TMEM125, TMEM147, TMEM163, TMEM177, TMEM179, TMEM182, TMEM185B, TMEM191B, TMEM201, TMEM238, TMEM239, TMEM245, TMEM250, TMEM255A, TMEM265, TMEM269, TMEM33, TMEM40, TMEM45B, TMEM61, TMEM74B, TMEM79, TMEM81, TMIE, TMPRSS11E, TMPRSS13, TMPRSS15, TMX3, TNFAIP2, TNFRSF10D, TNFRSF11B, TNFRSF18, TNFSF18, TNFSF9, TNIK, TNK1, TNNI1, TNNT2, TNS1, TNS4, TOMM20, TOMM22, TONSL, TOR2A, TOR3A, TP53I11, TP53I13, TP63, TPGS1, TPM1, TPRKB, TRABD, TRABD2A, TRAF3, TRAF4, TRAP1, TRAPPC14, TRIM28, TRIM29, TRIM47, TRIM58, TRIM7, TRIML2, TRIP6, TRMT1, TRMT61A, TRPA1, TRPM2, TRPV3, TRPV6, TSGA13, TSPAN18, TSPAN2, TTC22, TTC39A, TTC4, TTC6, TTC7A, TTC9, TTLL12, TTLL9, TTYH1, TUB, TUBA4A, TUFT1, TXNRD2, TYRO3, UAP1, UBE2C, UBE2J2, UBE2M, UBE3C, UBE3D, UBIAD1, UBL3, UCK2, UCP2, UFSP1, UGCG, UHRF1, UNC119B, UNC13D, UNC5A, UNC5B, UNG, UPK2, UPK3B, UPK3BL1, UPP1, URB1, URB2, USP2, USP43, UTP4, VARS1, VAV1, VAX1, VCAN, VDR, VEGFA, VGF, VGLL3, VIPR1, VSIG10, VSIR, VSTM1, VSTM2L, VWA1, VXN, WASF3, WASHC1, WDR18, WDR4, WDR76, WDR77, WEE1, WNK2, WNT10A, WNT10B, WNT11, WNT4, WNT5B, WNT7B, WNT9A, WNT9B, WSCD1, WTIP, WWC1, WWC3, XIRP2, XKR3, XKRX, YDJC, YIF1A, YRDC, ZBED2, ZBED4, ZBTB7C, ZCCHC14, ZDHHC1, ZDHHC11B, ZDHHC23, ZIC2, ZMAT4, ZMAT5, ZNF165, ZNF185, ZNF316, ZNF454, ZNF488, ZNF516, ZNF524, ZNF66, ZNF672, ZNF697, ZNF703, ZNF726, ZNF852, ZNF888, ZNG1E, ZNHIT2, ZNRD2, ZP3, ZP4, ZSWIM9

Column: mmc2.xlsx-Up_in_PC-3_0_1_ug_pDNA-Gene_Name
Genes (753): ABCB11, ABCC9, ABCD1, ACE2, ACHE, ACKR4, ACOD1, ACP7, ACSL5, ACTA2, ACTN2, ACVRL1, ADAM21, ADAMTS1, ADAMTS5, ADAP1, ADAR, ADGRE1, ADGRF4, ADGRL2, ADM, ADM2, ADPRM, AFF3, AFP, AGBL2, AGR2, AIM2, AIPL1, AKAP5, AKAP7, ALPK1, ANG, ANGPT1, ANGPTL4, ANKRD1, ANKRD44, ANO3, APOBEC3F, APOBEC3G, APOD, APOL1, APOL2, APOL3, APOL4, APOL6, ARHGAP15, ARL14, ARL14EPL, ARL9, ARRDC3, ATF3, ATP10A, ATP10D, B2M, B3GNT2, B3GNT7, BATF2, BAZ1A, BBC3, BCL2L13, BCL2L14, BCO1, BEST3, BIRC2, BIRC3, BLZF1, BST2, BTC, BTN3A1, BTN3A2, BTN3A3, C17orf67, C1R, C1S, C1orf54, C2orf66, C3, C3AR1, C4orf33, CA13, CACNA1I, CACNB4, CACNG6, CACNG8, CALHM5, CAPSL, CARD16, CARD6, CASP1, CASP10, CASP4, CASP7, CASP8, CAVIN2, CBLN3, CCDC181, CCDC73, CCIN, CCL20, CCL22, CCL26, CCL5, CCNA1, CCR1, CCR4, CCRL2, CCSER1, CD274, CD34, CD47, CD68, CD7, CD96, CDH12, CDH13, CDK18, CDKL5, CDKN1A, CEACAM1, CEBPB, CEBPD, CETP, CFAP45, CFAP54, CFH, CGAS, CH25H, CHAC1, CHMP5, CHRNA1, CHRNB1, CHRNB2, CHSY3, CIMAP1B, CIMIP5, CITED2, CKAP4, CLDN23, CLEC2B, CLEC7A, CLTRN, CMPK2, CMTR1, CNDP2, CNP, CNTN2, COL17A1, COXFA4L3, CP, CPA2, CPEB2, CPEB3, CPED1, CPNE8, CREBRF, CSAG1, CSF1, CSF2, CTAGE8, CTSS, CX3CL1, CXCL1, CXCL10, CXCL11, CXCL16, CXCL2, CXCL3, CXCL6, CXCL8, CXCL9, CXXC4, CYP2J2, CYTH1, DAPP1, DBF4B, DCDC2, DCP1A, DDIT3, DDIT4, DDO, DDR2, DDX4, DDX60, DDX60L, DENND3, DENND5A, DHRS9, DNAJB4, DNAJB9, DNER, DSP, DTX3L, DUSP1, DUSP10, DUSP16, DYNLT1, EBF4, EDN1, EGR1, EHD4, EIF2AK2, ELF1, ELOVL6, ELOVL7, ENDOD1, EPGN, EPHA5, EPHA7, EPSTI1, ERAP1, ERAP2, ERLN, ESPNL, ETS2, ETV7, EXOC3L1, FA2H, FAM3B, FAM3D, FAP, FAS, FBXO32, FBXO6, FCGR1A, FGF1, FGF13, FGF5, FLRT3, FLT3LG, FMR1, FRMPD1, FRMPD4, FYB1, FZD5, GABRA6, GAL3ST4, GALNT3, GARIN4, GATA4, GATA6, GBP1, GBP2, GBP3, GBP4, GBP5, GBP6, GBP7, GCH1, GCNT1, GCNT3, GCNT4, GDF15, GEM, GIMAP2, GMNC, GMPR, GNB4, GPM6A, GRIK5, GRINA, GRIP2, GSAP, GSDMC, GTPBP2, H2BC18, H2BC26, H3C4, H3C6, HBD, HDAC9, HDX, HEATR4, HEG1, HELB, HELZ2, HERC5, HERC6, HERPUD1, HES4, HES7, HFE, HIP1R, HLA-B, HLA-C, HLA-E, HMCN2, HMOX1, HNF4G, HOXB3, HOXB4, HOXB9, HOXD13, HOXD3, HOXD4, HOXD8, HSH2D, HSPA5, HYAL4, ICAM1, ID1, ID3, IDO1, IFI16, IFI27, IFI30, IFI35, IFI44, IFI44L, IFI6, IFIH1, IFIT1, IFIT1B, IFIT2, IFIT3, IFIT5, IFITM1, IFITM2, IFITM3, IFNA2, IFNB1, IFNL1, IFNL2, IFNL3, IFNL4, IFNLR1, IGFBP3, IGFBP6, IKZF2, IL12A, IL15, IL15RA, IL16, IL1A, IL1RN, IL20RA, IL20RB, IL22RA1, IL24, IL2RG, IL4I1, IL6, IL7, IL7R, IRF1, IRF2, IRF6, IRF9, ISG15, ISG20, ITIH4, ITIH6, JAK2, JAM2, JDP2, JUNB, KCNE4, KCNJ2, KCNT2, KCNV1, KCTD14, KDM7A, KIAA0040, KIAA1217, KLF4, KLF6, KLHDC7B, KMO, KRT14, KRT16, KRT17, KRT34, KRT75, LAMA1, LAMA3, LAMP3, LAP3, LGALS3BP, LGALS8, LGALS9, LGMN, LIF, LIMA1, LIN52, LIPG, LIPH, LMO2, LNPEP, LPAR4, LRCH2, LRIG3, LRP1B, LRP2, LURAP1L, LY6E, MAK, MANF, MAP2, MAP3K8, MAPK8IP2, MASTL, MCL1, MFSD12, MLKL, MMD2, MMP13, MOB3C, MOBP, MOV10, MR1, MSX1, MT1F, MT1M, MT1X, MT2A, MTCL3, MTMR11, MUC1, MUC13, MVP, MX1, MX2, MXD1, MYD88, MYH7B, N4BP1, NAB2, NAGK, NAPA, NAT8, NAV3, NBN, NCF2, NCKAP5, NCOA7, NECTIN2, NEURL3, NEUROG2, NFE2L3, NFIL3, NFKBIA, NFKBIZ, NIM1K, NKD1, NKX3-1, NLRC5, NMI, NOCT, NOD1, NOX3, NPC1L1, NPIPB4, NPPC, NR4A2, NR5A2, NT5C3A, NT5E, NUAK2, NUB1, NUDCD1, NUGGC, NUPR1, OAS1, OAS2, OAS3, OASL, OGFR, OPTN, OR4C6, OTUD1, OTUD4, OVOL1, PABIR3, PAQR9, PARP10, PARP12, PARP14, PARP15, PARP8, PARP9, PATL2, PCDH15, PCDH17, PCGF5, PDCD1LG2, PDGFRL, PDIA4, PDP1, PDZD2, PFKFB4, PGGHG, PHACTR4, PHAF1, PHF11, PI15, PI4K2B, PIK3AP1, PITX2, PIWIL4, PLA1A, PLA2G1B, PLA2G4A, PLA2G4C, PLA2G4D, PLAAT2, PLAAT4, PLAUR, PLCG2, PLEKHA4, PLEKHG4B, PLEKHN1, PLSCR1, PLSCR4, PMAIP1, PML, PNPT1, PNRC1, POF1B, PPFIA4, PPM1K, PPP1R15A, PRDM16, PRKD2, PROCR, PROX1, PRPH, PRR15, PRRG4, PRSS16, PSG5, PSMB10, PSME1, PSME2, PTGS2, PTK2B, PTN, PTPRR, QPRT, RAB19, RAB42, RAET1E, RAET1L, RASEF, RASGEF1B, RASGRP3, RBCK1, RBM11, RBM43, REC8, RELB, RET, RGS20, RGS4, RGS6, RICTOR, RIGI, RIPK2, RIPOR2, RNASEL, RND1, RND3, RNF122, RNF149, RNF19B, RNF213, ROBO4, RORA, RP2, RPS6KC1, RRAD, RRAGC, RRBP1, RRN3, RSAD2, RTP4, RUBCN, RUFY4, RUNX2, RXFP1, S1PR1, S1PR2, SAMD9, SAMD9L, SAMHD1, SAT1, SBK3, SCARB2, SCIN, SCN3A, SCN9A, SCX, SDK2, SEC16B, SEC24D, SECTM1, SELL, SEMA3A, SEMA3D, SEMA4A, SERPINE1, SERPING1, SESN2, SH2D1B, SHFL, SHISA5, SHOC1, SIRPB2, SLC12A7, SLC15A3, SLC16A12, SLC18B1, SLC1A3, SLC25A28, SLC2A12, SLC2A13, SLC30A1, SLC41A2, SLC6A9, SLC8A2, SLC9A9, SLC9C1, SLFN11, SLFN12, SLFN5, SLITRK2, SMIM14, SMIM31, SMPD3, SMTNL1, SOAT2, SOCS1, SP100, SP110, SP140, SP140L, SP6, SPAG6, SPOCK2, SPSB1, SPTA1, SQSTM1, SSC5D, ST8SIA4, STARD4, STARD5, STAT1, STAT2, STC2, STEAP1, STING1, STX17, SULF1, SUSD3, SUSD4, SWT1, SYNPO2, SYT13, SYTL3, TAC3, TACSTD2, TAGAP, TAP2, TAPBP, TAPBPL, TBC1D3E, TCAF2, TCF4, TCN2, TCP11L2, TDRD7, TENT5A, TENT5C, THEMIS2, THSD1, TLDC2, TLR1, TLR2, TLR3, TM4SF18, TMC8, TMEM140, TMEM154, TMEM171, TMEM217, TMEM229B, TMEM239, TMEM255A, TMEM62, TMEM92, TNFAIP3, TNFAIP6, TNFRSF8, TNFRSF9, TNFSF10, TNFSF13B, TNFSF18, TNIP1, TRADD, TRAF1, TRAFD1, TRANK1, TREX1, TRIM14, TRIM21, TRIM22, TRIM25, TRIM36, TRIM38, TRIM5, TRIM56, TRPC4, TTC39B, TTLL6, TULP2, TYMP, UBA7, UBE2L6, UBQLNL, UGT3A2, UNC93B1, USP18, VEGFC, VSIG10L, VWF, WARS1, WASHC4, WDR86, WFDC5, WHAMM, XAF1, XBP1, XDH, XIRP1, XIRP2, XRN1, ZBP1, ZBTB32, ZBTB42, ZBTB43, ZC3HAV1, ZCCHC2, ZEB2, ZFP36, ZFYVE26, ZMYND15, ZNF107, ZNF114, ZNF165, ZNF224, ZNF296, ZNF608, ZNF620, ZNFX1

Column: mmc2.xlsx-Down_in_PC-3_0_1_ug_pDNA-Gene_Name
Genes (122): ABCG1, ACO1, ADGRA3, ADGRF1, ADGRF5, AFAP1L2, AGAP1, AGPAT5, AK3, ARB2A, ASB14, ASIP, ATP8A2, ATPSCKMT, AWAT2, BEND4, BLOC1S6, CABLES1, CASTOR2, CBX5, CDK19, CEBPA, CERK, CHST2, CLDN2, CLDN9, CMTM4, CSRNP3, DCLK1, DNM3, FAABTP, FAM171A1, FITM2, FNDC11, FOXA2, GABBR2, GET1, GJA5, GLP2R, GPAM, GPLD1, HIPK2, HLF, HS3ST5, HSD17B2, IGF2BP1, KCNAB1, KCNB1, LGR5, LNP1, LONRF2, LOXHD1, MAGEB10, MAP7D3, MAPKAP1, MARF1, MLC1, MMP16, MTURN, NAALAD2, NACC2, NANOS1, NEFM, NFATC2, NFIA, NLRP9, NOVA2, NOX5, NT5DC2, NUTM2F, PADI1, PDGFB, PDK3, PDXDC1, PDZD8, PHACTR3, PLXNA4, PMEPA1, PPP1R1B, PRAG1, PREPL, PRKCA, PRSS35, RAB30, RAB40B, RAB4A, RASL11A, RFLNB, RNH1, RUNX1T1, SEMA5A, SERPINF1, SETD7, SH2D1A, SHISA2, SLC14A1, SLC16A14, SLC18A2, SLC27A3, SOBP, SPARC, SPC25, STEAP4, SYT12, TENM1, TM6SF1, TMCC3, TMEM168, TMEM170B, TMPRSS3, TNS4, TSPEAR, TTC3, UBASH3A, UBE4B, UNC119B, VAV3, VSIG1, VSIG2, WNT5A, ZMAT3, ZNF521

Column: mmc2.xlsx-Up_in_PC-3_1_ug_pDNA-Gene_Name
Genes (1253): A4GALT, AADAC, AASS, ABAT, ABCA5, ABCA9, ABCB11, ABCC9, ABCD1, ABR, ACAN, ACE2, ACHE, ACKR4, ACOD1, ACP7, ACSL5, ACSM1, ACSM5, ACTA2, ACTBL2, ACTN2, ACVRL1, ADAM21, ADAM8, ADAMTS1, ADAMTS4, ADAMTS5, ADAMTSL4, ADAP1, ADAR, ADGRB1, ADGRE1, ADGRF3, ADGRF4, ADM, ADM2, ADPRM, AFF3, AFP, AGAP5, AGAP9, AGBL2, AGR2, AGT, AIFM2, AIM2, AIPL1, AKR1C1, ALDH8A1, ALPK1, AMPH, ANG, ANGPT1, ANGPT2, ANGPTL4, ANKRD1, ANKRD31, ANO3, ANO9, ANXA10, AP3B2, APOBEC3F, APOBEC3G, APOD, APOL1, APOL2, APOL3, APOL4, APOL6, AQP3, ARC, AREG, ARHGAP15, ARHGAP9, ARHGEF2, ARL14, ARL14EPL, ARL9, ARMH1, ARRDC3, ASAH2, ASB11, ASNS, ASS1, ATF3, ATOH7, ATP10A, ATP10D, ATP2B2, ATP6V0D2, ATP8B4, AVPI1, B2M, B3GNT2, B3GNT7, B4GALT5, BACH1, BAMBI, BATF2, BBC3, BCL2A1, BCL2L13, BCL2L14, BCL3, BCL6, BCO1, BCO2, BDKRB1, BEST1, BEST2, BEST3, BEX2, BHLHA15, BHMT, BIK, BIRC2, BIRC3, BLZF1, BMF, BMP2, BMP5, BOLL, BST2, BTBD17, BTC, BTG2, BTG3, BTK, BTN1A1, BTN2A1, BTN2A2, BTN3A1, BTN3A2, BTN3A3, C10orf67, C11orf96, C17orf67, C19orf38, C1R, C1RL, C1S, C1orf116, C1orf54, C20orf141, C2CD4A, C2orf66, C3, C3AR1, C4BPB, C4orf33, C6orf132, C6orf141, C6orf58, CA13, CA2, CACNA1I, CACNG6, CACNG8, CALCRL, CALHM5, CALR, CAMK1G, CAPN3, CAPSL, CARD16, CARD6, CASP1, CASP10, CASP4, CASP7, CASP8, CASZ1, CATSPERG, CATSPERT, CAVIN2, CBLN3, CBS, CCDC117, CCDC181, CCDC68, CCDC73, CCL20, CCL22, CCL26, CCL5, CCNA1, CCNL1, CCNP, CCR1, CCR4, CCRL2, CD14, CD274, CD300A, CD300LB, CD34, CD36, CD55, CD68, CD7, CD74, CD79A, CD96, CDC14A, CDH12, CDH13, CDH8, CDHR4, CDK17, CDK5R2, CDKL5, CDKN1A, CDKN2B, CEACAM1, CEACAM19, CEBPB, CEBPD, CES3, CETP, CFAP45, CFAP53, CFAP54, CFAP57, CFH, CGAS, CH25H, CHAC1, CHD2, CHMP5, CHRNA1, CHRNB1, CHRNB2, CHSY3, CIART, CIMAP1B, CIMIP2A, CITED2, CKAP4, CLCF1, CLCN6, CLDN1, CLDN12, CLDN14, CLDN23, CLEC1A, CLEC2B, CLEC7A, CLIC2, CLIC3, CLTRN, CMPK2, CMYA5, CNR2, CNTN2, COL17A1, COL4A3, COL5A3, COX6B2, COXFA4L2, COXFA4L3, CP, CPA2, CPA6, CPEB2, CPEB3, CPED1, CPNE5, CPNE8, CREBRF, CRELD1, CRYAB, CRYM, CSAG1, CSAG2, CSAG3, CSF1, CSF1R, CSF2, CSF3, CSGALNACT2, CTAGE8, CTSS, CX3CL1, CXCL1, CXCL10, CXCL11, CXCL16, CXCL2, CXCL3, CXCL5, CXCL6, CXCL8, CXCL9, CXCR3, CXXC4, CYP1A1, CYP1B1, CYP2J2, CYP4V2, CYTH1, DACT1, DAPP1, DCAF4L1, DCDC2, DCP1A, DDIT3, DDIT4, DDO, DDR2, DDX60, DDX60L, DENND2D, DENND5A, DHDH, DHRS2, DHRS9, DIO2, DIO3, DLX2, DMD, DNAAF9, DNAJB4, DNAJB9, DNER, DSP, DTX3L, DUSP1, DUSP10, DUSP16, DYRK3, EBF1, EBF4, EBI3, ECM2, EDN1, EFNA1, EGF, EGR1, EGR2, EGR3, EHD4, EID3, EIF2AK2, ELF1, ELF3, ELOVL7, ENDOD1, ENPEP, ENTREP1, EPGN, EPHA4, EPSTI1, ERAP1, ERAP2, ERICH3, ERLN, ERN1, ERRFI1, ESPNL, ETS2, ETV7, EVX1, EXOC3L1, FA2H, FAM162B, FAM20A, FAM3B, FAP, FAS, FBXO32, FBXO39, FBXO6, FCAMR, FCGR1A, FCGR3B, FCMR, FGF13, FGF18, FGF19, FGF2, FGF7, FGL2, FLACC1, FLCN, FLRT3, FLT3LG, FNDC3A, FOS, FOSB, FOXD3, FOXN2, FRMD4B, FRMPD1, FRMPD4, FSIP1, FSIP2, FYB1, GABARAPL1, GABRA2, GABRA6, GABRG1, GABRR2, GADD45A, GAL3ST4, GALNT12, GALNT3, GARIN1A, GARIN4, GARIN5B, GATA4, GATA6, GBP1, GBP2, GBP3, GBP4, GBP5, GBP6, GBP7, GCG, GCH1, GCNA, GCNT1, GCNT3, GCNT4, GDF15, GEM, GIMAP2, GK, GLDN, GMNC, GMPR, GNRH2, GOLGA7B, GORAB, GPCPD1, GPM6A, GPR37L1, GPR78, GPX3, GRB10, GRB7, GRIK5, GRIN1, GRINA, GRIP2, GSAP, GSDMC, GTPBP2, H1-3, H1-4, H1-6, H2AC12, H2AC14, H2AC18, H2AC19, H2AC25, H2AC6, H2AC7, H2AC8, H2BC13, H2BC14, H2BC15, H2BC18, H2BC21, H2BC26, H2BC3, H2BC4, H2BC5, H2BC6, H2BC7, H2BC8, H2BC9, H3C4, H3C6, H4C11, H4C3, H4C4, H4C5, H4C8, H4C9, HBD, HBP1, HDAC9, HDX, HEATR4, HEG1, HELB, HELZ2, HEPH, HERC5, HERC6, HERPUD1, HES4, HES7, HFE, HGD, HGF, HHIPL2, HIC1, HIP1R, HLA-A, HLA-B, HLA-C, HLA-E, HMCN2, HMGCS1, HMOX1, HNF4G, HORMAD2, HOXB3, HOXB4, HOXB9, HOXD13, HOXD3, HPSE, HRH1, HRK, HS3ST3B1, HSH2D, HSP90B1, HSPA5, HSPA6, HYAL4, HYOU1, ICAM1, ICAM4, ID3, IDO1, IER5L, IFFO1, IFI16, IFI27, IFI30, IFI35, IFI44, IFI44L, IFI6, IFIH1, IFIT1, IFIT1B, IFIT2, IFIT3, IFIT5, IFITM1, IFITM2, IFITM3, IFNA16, IFNA7, IFNB1, IFNL1, IFNL2, IFNL3, IFNL4, IFNLR1, IFNW1, IGFBP3, IGFBP6, IGFL2, IHO1, IKZF2, IL10RA, IL11, IL12A, IL15, IL15RA, IL16, IL17REL, IL18BP, IL1A, IL1B, IL1RN, IL20, IL20RB, IL22RA1, IL23A, IL24, IL2RG, IL32, IL33R, IL4I1, IL6, IL7, IL7R, INHBA, INHBE, INSIG1, INSM2, IQCN, IQSEC3, IRAK2, IRF1, IRF2, IRF6, IRF9, IRS2, ISG15, ISG20, ITGA2, ITGA5, ITGAM, ITIH4, ITPRIPL1, JAK2, JAKMIP3, JAM2, JAZF1, JDP2, JUN, JUNB, JUND, KANSL1L, KBTBD8, KCNE4, KCNJ2, KCNN1, KCNQ4, KCNT2, KCNV1, KCTD14, KDM6B, KDM7A, KIAA1217, KLF2, KLF3, KLF4, KLF6, KLF7, KLF9, KLHDC7B, KLHL24, KLHL3, KMO, KPNA7, KRT14, KRT16, KRT17, KRT34, KRT6A, KRT75, KRTAP13-2, KRTAP2-3, KRTAP20-2, KRTAP21-2, KRTAP4-6, KYNU, L1CAM, LAMA1, LAMP3, LAP3, LAPTM5, LBH, LDLR, LDLRAD4, LGALS3BP, LGALS9, LGMN, LIF, LIMA1, LIN52, LINGO1, LIPG, LIPH, LMO2, LNPEP, LONRF3, LPAR5, LRCH2, LRIG3, LRP1B, LRP2, LRRN3, LSAMP, LSMEM1, LURAP1L, LVRN, LY6E, LY96, LYG1, LYPD3, MAFA, MAFF, MAFG, MAJIN, MAK, MANF, MAP2, MAP3K8, MAP7, MAPK8IP2, MAST4, MASTL, MATK, MATN1, MC5R, MCL1, MDGA1, MEI1, METRNL, MFSD12, MICA, MKX, MLKL, MLLT6, MMD2, MMP13, MMP3, MOB3C, MOBP, MOGAT1, MOV10, MR1, MRNIP, MSMO1, MST1R, MSX1, MT1F, MT1G, MT1M, MT1X, MT2A, MTCL3, MTMR11, MUC1, MUC12, MUC13, MVP, MX1, MX2, MXD1, MYADM, MYCT1, MYD88, MYH7B, MYO1G, MYPN, N4BP1, N4BP2L1, NAB2, NAMPT, NAPA, NAT8, NAV3, NCAN, NCF2, NCKAP5, NCOA7, NCR3LG1, NDRG1, NECTIN2, NEK3, NEURL3, NFIL3, NFKBIA, NFKBIZ, NGFR, NIM1K, NKAIN1, NKD1, NKX2-8, NKX3-1, NLRC5, NMI, NOCT, NOD1, NOD2, NOX3, NPC1L1, NPIPB13, NPIPB4, NPPA, NPPC, NR1D1, NR1H4, NR3C1, NR4A1, NR4A2, NR4A3, NR5A2, NRARP, NT5C3A, NT5E, NUAK2, NUB1, NUGGC, NUPR1, NUTM1, NWD2, OAS1, OAS2, OAS3, OASL, ODR4, OGFR, OLR1, OPTN, OR4C6, OSCAR, OTOGL, OTUD1, P4HA3, PABIR3, PAQR9, PARM1, PARP10, PARP12, PARP14, PARP15, PARP3, PARP8, PARP9, PATL2, PCDH10, PCDH15, PCDH17, PCGF2, PCK2, PDCD1LG2, PDE4B, PDGFA, PDGFRL, PDIA4, PDK4, PDP1, PDZD2, PELI1, PERM1, PF4, PGGHG, PHAF1, PHF11, PIGA, PIGR, PIK3AP1, PIK3IP1, PIM1, PINLYP, PIWIL4, PKD1L1, PKD1L3, PLA1A, PLA2G4A, PLA2G4C, PLAAT2, PLAAT4, PLAGL1, PLAUR, PLCG2, PLCZ1, PLEKHA4, PLEKHG4B, PLEKHN1, PLEKHS1, PLSCR1, PLSCR4, PLVAP, PLXNA3, PLXNC1, PMAIP1, PML, PNP, PNPT1, PNRC1, POF1B, PPFIA4, PPM1K, PPP1R15A, PRDM1, PRDM16, PRKD2, PROCR, PROX1, PRPH, PRR15, PRRG4, PRSS16, PRSS23, PRUNE2, PSG5, PSMB10, PSME1, PSME2, PTGER3, PTGER4, PTGS2, PTK2B, PTN, PTPRB, PTPRH, PTPRR, PTPRZ1, PTX3, PYGM, RAB19, RAB24, RAB37, RAB39B, RAB42, RAB9A, RAET1E, RAET1L, RANBP3L, RASD1, RASGEF1B, RASGRP3, RASSF1, RASSF6, RASSF9, RBCK1, RBM11, RBM43, RBMS2, RBP5, RCSD1, RDH12, REC8, RELB, REM2, RENBP, RESF1, RET, RFX8, RGS2, RGS20, RGS22, RGS4, RGS6, RGS9, RHBDD3, RHCG, RHD, RHEBL1, RHOB, RHOH, RICTOR, RIGI, RIMS2, RINL, RIPK2, RIPOR2, RIT1, RNASEL, RND1, RND3, RNF122, RNF149, RNF19B, RNF213, RNF223, ROBO4, RORC, RP2, RPA4, RPS6KC1, RRAD, RRAGC, RSAD2, RSPO3, RTL5, RTL9, RTP4, RUBCN, RUFY4, RUNX2, RXFP1, S100P, S1PR1, SAA1, SAA2, SAMD9, SAMD9L, SAMHD1, SAR1A, SAT1, SBK3, SCARB2, SCIN, SCN3A, SCX, SDK2, SDS, SDSL, SEC11C, SECTM1, SELE, SELENOK, SELENOS, SELL, SEMA3A, SEMA3D, SEMA4A, SERPINB2, SERPINB3, SERPINB4, SERPINE1, SERPING1, SESN2, SFR1, SGCZ, SHFL, SHH, SHOC1, SIK1, SIRPB2, SLAMF7, SLAMF9, SLC10A1, SLC12A7, SLC15A3, SLC16A12, SLC16A6, SLC1A3, SLC22A1, SLC22A15, SLC25A28, SLC26A7, SLC27A6, SLC2A12, SLC2A13, SLC30A1, SLC30A2, SLC31A2, SLC3A2, SLC41A2, SLC6A9, SLC71A1, SLC7A11, SLC7A5, SLC8A2, SLC9C1, SLCO1C1, SLFN5, SLITRK3, SMCO2, SMIM31, SMOX, SMPD3, SMTNL1, SNAI1, SNAPC1, SOAT2, SOCS1, SOD2, SP100, SP110, SP140, SP140L, SP6, SP8, SPACDR, SPAG6, SPDYA, SPINK1, SPINK6, SPINK7, SPMAP2, SPOCK2, SPRY2, SPSB1, SPTA1, SQOR, SQSTM1, SRPK3, SRRM5, SSC5D, SSUH2, ST8SIA4, STAP2, STARD4, STARD5, STAT1, STAT2, STAT6, STC1, STC2, STEAP1, STING1, STK32A, STX3, SULF1, SUSD4, SV2A, SWT1, SYN1, SYNPO2, SYT13, SYT5, SYTL3, SYTL5, TAC3, TACSTD2, TAF1A, TAF4B, TAGAP, TAP2, TAPBP, TAPBPL, TAS1R1, TCF4, TCIM, TCN2, TCP11L2, TDRD7, TENT5A, TEP1, TEX14, TEX29, TFPI2, TGIF1, THBD, THEMIS2, THSD1, THSD7A, THSD7B, TICAM1, TINCR, TIPARP, TLDC2, TLR1, TLR2, TLR3, TM4SF19, TMC8, TMEM140, TMEM154, TMEM171, TMEM200A, TMEM217, TMEM229B, TMEM239, TMEM255A, TMEM40, TMEM50A, TMEM51, TMEM62, TMEM92, TNFAIP3, TNFAIP6, TNFAIP8, TNFRSF10A, TNFRSF1B, TNFRSF8, TNFRSF9, TNFSF10, TNFSF13, TNFSF13B, TNFSF14, TNFSF18, TNFSF9, TNIP1, TP63, TRADD, TRAF1, TRAF3IP2, TRANK1, TREX1, TRIB3, TRIM14, TRIM21, TRIM22, TRIM25, TRIM36, TRIM38, TRIM5, TRIM54, TRIM56, TRIM69, TRIM72, TRPC4, TRPV3, TSC22D1, TSC22D3, TSKU, TSPYL2, TSSK6, TTC21A, TTC39B, TTC9B, TTLL6, TULP2, TVP23C, TXNIP, TYMP, UBA7, UBC, UBE2L6, UBN2, UBQLNL, UCP3, UGT3A2, ULBP2, UNC13A, UNC93B1, USP18, VANGL2, VARS2, VEGFC, VGF, VILL, VSIG8, VWA3B, VWCE, WARS1, WDR72, WDR86, WFDC5, WHAMM, WNT9A, XAF1, XBP1, XDH, XIRP1, XIRP2, XKR9, XRN1, YPEL2, ZBP1, ZBTB10, ZBTB32, ZBTB43, ZC3H12A, ZC3H12C, ZC3HAV1, ZCCHC2, ZEB2, ZFAND2A, ZFP36, ZFP36L1, ZFYVE26, ZHX2, ZMYND15, ZNF107, ZNF114, ZNF165, ZNF224, ZNF235, ZNF296, ZNF300, ZNF350, ZNF44, ZNF442, ZNF460, ZNF506, ZNF594, ZNF596, ZNF600, ZNF608, ZNF610, ZNF841, ZNF844, ZNFX1, ZNRF2, ZP4
